Source: Rummagene, which extracts columns of genes from supplementary tables. Genes are given as human symbols even where the study used another organism, and not in the table's order.

Genes (5): INSIG1 MARCHF3 SIK1 SLC2A6 TRIM7
Column: EMS117977-supplement-Supplementary_Data2.xlsx-GeneSets_for_contaminant_ID-Unnamed_412
Caption: run the final BubbleMap analysis, we used a total of 24 selected gene sets (**Supplementary Data 2**)

Genes (5): IRGC SLAMF9 SLIT1 TRIM36 TTPAL
Column: EMS117977-supplement-Supplementary_Data2.xlsx-GeneSets_for_contaminant_ID-Unnamed_416
Caption: run the final BubbleMap analysis, we used a total of 24 selected gene sets (**Supplementary Data 2**)

Genes (5): IRGM REC8 SLC27A1 SLC9A1 TUT4
Column: EMS117977-supplement-Supplementary_Data2.xlsx-GeneSets_for_contaminant_ID-Unnamed_417
Caption: run the final BubbleMap analysis, we used a total of 24 selected gene sets (**Supplementary Data 2**)

Genes (6): GM2A ITGAL PIK3AP1 RALB SLC29A3 TXNDC16
Column: EMS117977-supplement-Supplementary_Data2.xlsx-GeneSets_for_contaminant_ID-Unnamed_418
Caption: run the final BubbleMap analysis, we used a total of 24 selected gene sets (**Supplementary Data 2**)

Genes (5): FANCA JAKMIP2 SLC25A53 SLC39A11 VPREB3
Column: EMS117977-supplement-Supplementary_Data2.xlsx-GeneSets_for_contaminant_ID-Unnamed_422
Caption: run the final BubbleMap analysis, we used a total of 24 selected gene sets (**Supplementary Data 2**)

Genes (5): FGR IL20RB KCNA3 SLC41A2 WDR12
Column: EMS117977-supplement-Supplementary_Data2.xlsx-GeneSets_for_contaminant_ID-Unnamed_424
Caption: run the final BubbleMap analysis, we used a total of 24 selected gene sets (**Supplementary Data 2**)

Genes (5): KHK SLC44A1 TIPE1 XK ZC3H12B
Column: EMS117977-supplement-Supplementary_Data2.xlsx-GeneSets_for_contaminant_ID-Unnamed_425
Caption: run the final BubbleMap analysis, we used a total of 24 selected gene sets (**Supplementary Data 2**)

Genes (5): FCRL5 GPR156 HHEX LCA5L SRL
Column: EMS117977-supplement-Supplementary_Data2.xlsx-GeneSets_for_contaminant_ID-Unnamed_442
Caption: run the final BubbleMap analysis, we used a total of 24 selected gene sets (**Supplementary Data 2**)

Genes (5): GPR3 LGALS1 SLAMF9 ST8SIA1 TARS3
Column: EMS117977-supplement-Supplementary_Data2.xlsx-GeneSets_for_contaminant_ID-Unnamed_444
Caption: run the final BubbleMap analysis, we used a total of 24 selected gene sets (**Supplementary Data 2**)

Genes (5): GPR65 ILDR1 LGALS9 NCF1 STK3
Column: EMS117977-supplement-Supplementary_Data2.xlsx-GeneSets_for_contaminant_ID-Unnamed_446
Caption: run the final BubbleMap analysis, we used a total of 24 selected gene sets (**Supplementary Data 2**)

Genes (5): GPR68 LGR5 SIGMAR1 STOM TSPAN15
Column: EMS117977-supplement-Supplementary_Data2.xlsx-GeneSets_for_contaminant_ID-Unnamed_447
Caption: run the final BubbleMap analysis, we used a total of 24 selected gene sets (**Supplementary Data 2**)

Genes (5): CDC20 GPR82 LHFPL1 SNX29 SYNE2
Column: EMS117977-supplement-Supplementary_Data2.xlsx-GeneSets_for_contaminant_ID-Unnamed_448
Caption: run the final BubbleMap analysis, we used a total of 24 selected gene sets (**Supplementary Data 2**)

Genes (5): ERLEC1 GPRC5B LIFR RANBP17 SYNGR2
Column: EMS117977-supplement-Supplementary_Data2.xlsx-GeneSets_for_contaminant_ID-Unnamed_449
Caption: run the final BubbleMap analysis, we used a total of 24 selected gene sets (**Supplementary Data 2**)

Genes (5): GRAMD2A LRP3 PIP4K2A TBC1D4 ZGRF1
Column: EMS117977-supplement-Supplementary_Data2.xlsx-GeneSets_for_contaminant_ID-Unnamed_451
Caption: run the final BubbleMap analysis, we used a total of 24 selected gene sets (**Supplementary Data 2**)

Genes (5): GSG1 H1-3 LRRC15 TANC1 TCF4
Column: EMS117977-supplement-Supplementary_Data2.xlsx-GeneSets_for_contaminant_ID-Unnamed_453
Caption: run the final BubbleMap analysis, we used a total of 24 selected gene sets (**Supplementary Data 2**)

Genes (5): GUCY2C IFIT2 LY6D STARD10 TEX2
Column: EMS117977-supplement-Supplementary_Data2.xlsx-GeneSets_for_contaminant_ID-Unnamed_458
Caption: run the final BubbleMap analysis, we used a total of 24 selected gene sets (**Supplementary Data 2**)

Genes (5): DUSP26 HCN3 HMGCS1 MAPT TMED3
Column: EMS117977-supplement-Supplementary_Data2.xlsx-GeneSets_for_contaminant_ID-Unnamed_468
Caption: run the final BubbleMap analysis, we used a total of 24 selected gene sets (**Supplementary Data 2**)

Genes (5): GASK1B HGFAC MGAT1 SLC37A3 TMEM59
Column: EMS117977-supplement-Supplementary_Data2.xlsx-GeneSets_for_contaminant_ID-Unnamed_475
Caption: run the final BubbleMap analysis, we used a total of 24 selected gene sets (**Supplementary Data 2**)

Genes (5): HHIP LY86 MGST2 SNX8 TMEM63A
Column: EMS117977-supplement-Supplementary_Data2.xlsx-GeneSets_for_contaminant_ID-Unnamed_476
Caption: run the final BubbleMap analysis, we used a total of 24 selected gene sets (**Supplementary Data 2**)

Genes (5): HIVEP2 IFNAR1 MCU MISP3 TNFRSF1A
Column: EMS117977-supplement-Supplementary_Data2.xlsx-GeneSets_for_contaminant_ID-Unnamed_478
Caption: run the final BubbleMap analysis, we used a total of 24 selected gene sets (**Supplementary Data 2**)

Genes (5): HK2 LAMA3 MOK TNS1 TRIB3
Column: EMS117977-supplement-Supplementary_Data2.xlsx-GeneSets_for_contaminant_ID-Unnamed_479
Caption: run the final BubbleMap analysis, we used a total of 24 selected gene sets (**Supplementary Data 2**)

Genes (5): HK3 MPEG1 STAC2 TOM1 TUBB1
Column: EMS117977-supplement-Supplementary_Data2.xlsx-GeneSets_for_contaminant_ID-Unnamed_480
Caption: run the final BubbleMap analysis, we used a total of 24 selected gene sets (**Supplementary Data 2**)

Genes (5): ARHGAP27 HLX ITIH5 MPO TRIB1
Column: EMS117977-supplement-Supplementary_Data2.xlsx-GeneSets_for_contaminant_ID-Unnamed_481
Caption: run the final BubbleMap analysis, we used a total of 24 selected gene sets (**Supplementary Data 2**)

Genes (5): CITED4 HRH1 LDLR MSH4 TSPAN13
Column: EMS117977-supplement-Supplementary_Data2.xlsx-GeneSets_for_contaminant_ID-Unnamed_483
Caption: run the final BubbleMap analysis, we used a total of 24 selected gene sets (**Supplementary Data 2**)

Genes (5): CDCA3 HSPA2 MUC13 REC114 TUBB2B
Column: EMS117977-supplement-Supplementary_Data2.xlsx-GeneSets_for_contaminant_ID-Unnamed_486
Caption: run the final BubbleMap analysis, we used a total of 24 selected gene sets (**Supplementary Data 2**)

Genes (5): CCDC180 FAS HTR7 MUC5AC TUBGCP5
Column: EMS117977-supplement-Supplementary_Data2.xlsx-GeneSets_for_contaminant_ID-Unnamed_487
Caption: run the final BubbleMap analysis, we used a total of 24 selected gene sets (**Supplementary Data 2**)

Genes (5): ASPH ICOS IL15RA MX2 TYROBP
Column: EMS117977-supplement-Supplementary_Data2.xlsx-GeneSets_for_contaminant_ID-Unnamed_488
Caption: run the final BubbleMap analysis, we used a total of 24 selected gene sets (**Supplementary Data 2**)

Genes (5): ANO8 IFITM1 MYH1 NDC80 VPS26B
Column: EMS117977-supplement-Supplementary_Data2.xlsx-GeneSets_for_contaminant_ID-Unnamed_493
Caption: run the final BubbleMap analysis, we used a total of 24 selected gene sets (**Supplementary Data 2**)

Genes (5): FGGY IGSF3 N4BP3 NCAPH ZDHHC14
Column: EMS117977-supplement-Supplementary_Data2.xlsx-GeneSets_for_contaminant_ID-Unnamed_500
Caption: run the final BubbleMap analysis, we used a total of 24 selected gene sets (**Supplementary Data 2**)

Genes (19): ATP1B1 ATP6V1G1 CADM1 CYLD ERRFI1 HLA-DQA2 IKBKG IRF4 IRF9 JUN JUNB MECR PPP1R15A PSMD14 STAT1 TANK TNF TNFRSF9 UBD
Column: EMS117977-supplement-Supplementary_Data2.xlsx-24_selected_GeneSets_Fig_5a-Unnamed_2
Caption: run the final BubbleMap analysis, we used a total of 24 selected gene sets (**Supplementary Data 2**)

Genes (20): ABL2 ATF6B C1S CD80 CHUK CREBBP CXCL2 CXCL3 FAM117A GBP4 IRF8 ISG15 ITGAL JUNB MAP4K3 PSMF1 SEC61B SPOCD1 UBE2D3 UQCR10
Column: EMS117977-supplement-Supplementary_Data2.xlsx-24_selected_GeneSets_Fig_5a-Unnamed_3
Caption: run the final BubbleMap analysis, we used a total of 24 selected gene sets (**Supplementary Data 2**)

Genes (21): ARHGAP29 ATF3 CCL3 CD86 CLEC7A EDN2 EIF3D EP300 FST FUT7 GADD45A GBP5 IFIT1 IFITM3 MAP3K1 NDUFA5 PFKP PSMA8 PSMC2 RABL3 TNFAIP3
Column: EMS117977-supplement-Supplementary_Data2.xlsx-24_selected_GeneSets_Fig_5a-Unnamed_4
Caption: run the final BubbleMap analysis, we used a total of 24 selected gene sets (**Supplementary Data 2**)

Genes (20): BAZ1A CCL5 CCN2 CEACAM5 COXFA4 CTSS DAPK1 F3 FGFR1 GBP6 IFI44L INO80D MX1 NFKBIA RACGAP1 RELA RIGI STAT1 TAB1 TNS1
Column: EMS117977-supplement-Supplementary_Data2.xlsx-24_selected_GeneSets_Fig_5a-Unnamed_5
Caption: run the final BubbleMap analysis, we used a total of 24 selected gene sets (**Supplementary Data 2**)

Genes (19): CCL15 CD4 CYBA ENPP4 FCGR1A GCH1 IFIT3 LAT LIPG MAP4K1 NOX4 PAN2 PPP2R2B PSMD13 TBK1 TLR9 TNF TNFAIP3 XPO1
Column: EMS117977-supplement-Supplementary_Data2.xlsx-24_selected_GeneSets_Fig_5a-Unnamed_6
Caption: run the final BubbleMap analysis, we used a total of 24 selected gene sets (**Supplementary Data 2**)

Genes (20): BDNF CCL3 CCNJ CLCF1 CTSS CXCL1 CYBB CYP27B1 GADD45G GPX2 HOXD10 IFI35 IFIT1 IFNA1 IKBKB MALT1 PPA2 PTGS2 SATB1 ZNF655
Column: EMS117977-supplement-Supplementary_Data2.xlsx-24_selected_GeneSets_Fig_5a-Unnamed_7
Caption: run the final BubbleMap analysis, we used a total of 24 selected gene sets (**Supplementary Data 2**)

Genes (20): ABCC6 ATP5MF BIRC2 CDC42EP2 CXCL1 EZR FCGR1A GADD45B GBP1 HLA-DRB1 ICOSLG IFNA2 IL1A IRF7 MAPK1 MYD88 PCDHGB6 RAB34 REL SIN3A
Column: EMS117977-supplement-Supplementary_Data2.xlsx-24_selected_GeneSets_Fig_5a-Unnamed_8
Caption: run the final BubbleMap analysis, we used a total of 24 selected gene sets (**Supplementary Data 2**)

Genes (21): ACADL ANGPT1 CCL5 CCN2 CLDN7 GBP2 GCNT3 GPM6B IER3 IFIT2 IFNA4 IL7R MAP3K7 MAP4K2 NDUFS7 NFKBIA OSM RAB35 SYNCRIP TAGLN TRAF6
Column: EMS117977-supplement-Supplementary_Data2.xlsx-24_selected_GeneSets_Fig_5a-Unnamed_9
Caption: run the final BubbleMap analysis, we used a total of 24 selected gene sets (**Supplementary Data 2**)

Genes (22): ACER3 CD83 CLCF1 COL11A1 EAF1 FASTKD2 GRIN2D HLA-A HSD11B1 IFNA10 IFNA5 MAP2K4 MAP4K5 MT-CYB NOD2 OAS2 OXR1 PSME4 SEC13 TNFAIP2 TNFRSF1B TRIM68
Column: EMS117977-supplement-Supplementary_Data2.xlsx-24_selected_GeneSets_Fig_5a-Unnamed_10
Caption: run the final BubbleMap analysis, we used a total of 24 selected gene sets (**Supplementary Data 2**)

Genes (22): ADAMTS6 AP1M2 ATP6V0A1 BIRC3 C2CD4B CCL20 CCL4 CCL8 CDKN1A CXCL8 EDN1 HLA-B IFNA1 IFNA6 MAP3K8 PCDHA11 PRKCA RAB3C SEC61G TAP1 TNFRSF1A TRAF7
Column: EMS117977-supplement-Supplementary_Data2.xlsx-24_selected_GeneSets_Fig_5a-Unnamed_11
Caption: run the final BubbleMap analysis, we used a total of 24 selected gene sets (**Supplementary Data 2**)

Genes (20): ADAR ATP6V1G2 BLID CD83 CXCL16 CXCL3 DAB2IP DENND11 EIF2AK2 FOXS1 HLA-C IFNA7 KDM5A LBP MYL12A PDIA3 PTPRO RELA SMARCC2 TRAF6
Column: EMS117977-supplement-Supplementary_Data2.xlsx-24_selected_GeneSets_Fig_5a-Unnamed_12
Caption: run the final BubbleMap analysis, we used a total of 24 selected gene sets (**Supplementary Data 2**)

Genes (19): ADPRM AMMECR1L ATF3 ATP6V0B CTSE DIO2 GNG4 HLA-DPA1 IFNA8 MAFF MYD88 OAS3 PTPRC RAN RIPK1 RSAD2 SEC61A1 TNFAIP3 TNIP1
Column: EMS117977-supplement-Supplementary_Data2.xlsx-24_selected_GeneSets_Fig_5a-Unnamed_13
Caption: run the final BubbleMap analysis, we used a total of 24 selected gene sets (**Supplementary Data 2**)

Genes (21): AIDA ATP5PO CANX CARD11 DCN DNAJA1 FADD GBP6 HLA-A HLA-DPB1 HOXC13 IFNA10 IFNA14 MX2 NFKB2 SDC4 TES TLR6 TNF TNNT2 WNT10A
Column: EMS117977-supplement-Supplementary_Data2.xlsx-24_selected_GeneSets_Fig_5a-Unnamed_14
Caption: run the final BubbleMap analysis, we used a total of 24 selected gene sets (**Supplementary Data 2**)

Genes (21): ADAMTS10 ALS2 AZGP1 BBX HLA-B HLA-DQA1 IFNA14 IFNA2 IKBKB IKBKG IRF1 MT-CO2 NAB2 NRP1 RELB SOD2 TLR4 TNF TNFAIP2 TRIM31 WNT10B
Column: EMS117977-supplement-Supplementary_Data2.xlsx-24_selected_GeneSets_Fig_5a-Unnamed_15
Caption: run the final BubbleMap analysis, we used a total of 24 selected gene sets (**Supplementary Data 2**)

Genes (21): APOBEC1 BGLAP CCL11 CCL20 CLEC4M GLIPR1 GUCD1 HBEGF HLA-C HLA-DQA2 IFNA16 IFNA4 LY96 MT-CO1 NFKB1 OAS3 PTPRM RIPK1 SLC3A2 STC2 TRIM8
Column: EMS117977-supplement-Supplementary_Data2.xlsx-24_selected_GeneSets_Fig_5a-Unnamed_16
Caption: run the final BubbleMap analysis, we used a total of 24 selected gene sets (**Supplementary Data 2**)

Genes (19): APOD ATP6AP1 GRPEL2 HLA-DRB1 HLA-DRB4 HLA-F IFITM1 IFNA17 IFNA5 KLF6 LIG1 LMNTD1 MAP3K8 MDM2 PCDHA4 SAMD9L TNFAIP3 TNFSF10 TRAF1
Column: EMS117977-supplement-Supplementary_Data2.xlsx-24_selected_GeneSets_Fig_5a-Unnamed_17
Caption: run the final BubbleMap analysis, we used a total of 24 selected gene sets (**Supplementary Data 2**)

Genes (21): ARF4 ATF3 BIRC3 CASP3 COX8C HLA-DRB3 HLA-G IER5 IFNA21 IFNA6 IKBKB IRF1 IRF9 KYNU MAP3K7 MIDEAS PCDHGA7 PSMA1 PTHLH TAB1 VCAM1
Column: EMS117977-supplement-Supplementary_Data2.xlsx-24_selected_GeneSets_Fig_5a-Unnamed_18
Caption: run the final BubbleMap analysis, we used a total of 24 selected gene sets (**Supplementary Data 2**)

Genes (20): AKT1 ARFGEF1 BIRC3 CCL4 CXCL10 CXCL2 FOXP3 GPR148 HLA-DRB5 IFNB1 ITGAV MAP3K14 MT-CO3 NUB1 PEX16 PLAUR RAB10 RGCC RIPK2 SUN2
Column: EMS117977-supplement-Supplementary_Data2.xlsx-24_selected_GeneSets_Fig_5a-Unnamed_19
Caption: run the final BubbleMap analysis, we used a total of 24 selected gene sets (**Supplementary Data 2**)

Genes (20): AKT2 ARID3A BCL10 CCND2 COX5B DCTN2 HLA-F IFI44 IL1R1 IL6 IRF1 IRF9 ITGAV ITGB5 KLF5 MSX1 NOS1 TLR1 ZFP36 ZFPM1
Column: EMS117977-supplement-Supplementary_Data2.xlsx-24_selected_GeneSets_Fig_5a-Unnamed_20
Caption: run the final BubbleMap analysis, we used a total of 24 selected gene sets (**Supplementary Data 2**)

Genes (20): ASB13 BST2 CCNYL1 CD14 CD86 CHUK CLOCK COX4I1 HLA-G ICAM1 IFNA7 IFNB1 IRF2 KIF22 LNPEP NFKB1 PAX9 PDCD1 RND1 TNIP1
Column: EMS117977-supplement-Supplementary_Data2.xlsx-24_selected_GeneSets_Fig_5a-Unnamed_21
Caption: run the final BubbleMap analysis, we used a total of 24 selected gene sets (**Supplementary Data 2**)

Genes (21): ASB5 ATM ATP6V0A4 CCL16 CCR7 CD1B CTSK DDIT3 DNAJB6 ICAM1 IFNL3 INHBA IRAK1 IRF3 JUN LRCH1 MRC1 PLK2 PRF1 SPHK1 XAF1
Column: EMS117977-supplement-Supplementary_Data2.xlsx-24_selected_GeneSets_Fig_5a-Unnamed_22
Caption: run the final BubbleMap analysis, we used a total of 24 selected gene sets (**Supplementary Data 2**)

Genes (21): ADGRL1 AKT3 ASCC3 ATP12A C1QTNF1 CALHM6 CD274 EGR3 ERC1 HLCS IFNB1 IL12B IRF7 IRF8 KRTAP2-4 NCF2 NFKB2 OAS1 PSMB9 SP110 TRADD
Column: EMS117977-supplement-Supplementary_Data2.xlsx-24_selected_GeneSets_Fig_5a-Unnamed_23
Caption: run the final BubbleMap analysis, we used a total of 24 selected gene sets (**Supplementary Data 2**)

Genes (20): ATF4 ATP10A CCL24 CD40 CTPS1 CXCR5 HOXB8 IFNG IL1B LGALS3BP MAVS MID1 MRPL10 MT-ATP6 NCF4 NFKBIA OASL RILP SPP1 TNFRSF1A
Column: EMS117977-supplement-Supplementary_Data2.xlsx-24_selected_GeneSets_Fig_5a-Unnamed_24
Caption: run the final BubbleMap analysis, we used a total of 24 selected gene sets (**Supplementary Data 2**)

Genes (19): ATP1B3 BCL2A1 CCL7 CD207 CD83 DNM2 EXTL1 HMGN5 IFIH1 IFNGR1 IKBKE KIFC3 KIR2DL4 MT-ATP8 MX2 NFKB1 PGAM2 PSMB8 ZNF384
Column: EMS117977-supplement-Supplementary_Data2.xlsx-24_selected_GeneSets_Fig_5a-Unnamed_25
Caption: run the final BubbleMap analysis, we used a total of 24 selected gene sets (**Supplementary Data 2**)

Genes (19): ATP5PD AXL CDHR5 CHD2 CTNNA3 GLS HSD11B2 IFI44L IFNGR2 IL23R NFKB1 OAS3 PIGZ PLAUR PPP1R15A PSMB4 SEC61A2 TRAF2 ZFP36
Column: EMS117977-supplement-Supplementary_Data2.xlsx-24_selected_GeneSets_Fig_5a-Unnamed_26
Caption: run the final BubbleMap analysis, we used a total of 24 selected gene sets (**Supplementary Data 2**)

Genes (18): ADORA2A APPL1 B2M CDKN1A CITED1 HMOX1 IFITM3 IRF1 JAM3 MMP10 NDUFA2 NFKBIA NFKBIE OSR1 SAR1B TNF TRAF6 ZC3H12A
Column: EMS117977-supplement-Supplementary_Data2.xlsx-24_selected_GeneSets_Fig_5a-Unnamed_27
Caption: run the final BubbleMap analysis, we used a total of 24 selected gene sets (**Supplementary Data 2**)

Genes (19): B4GALT5 CCL11 CLK1 CRYBG1 CTH DDX60 FLNB IRF2 MADCAM1 NDUFA3 PIK3R5 PSMA1 PSMD9 PTGS2 SIGLEC1 SMAD3 SOD2 TRIM25 XCL1
Column: EMS117977-supplement-Supplementary_Data2.xlsx-24_selected_GeneSets_Fig_5a-Unnamed_28
Caption: run the final BubbleMap analysis, we used a total of 24 selected gene sets (**Supplementary Data 2**)

Genes (16): FZD8 GFPT2 HLA-G IRF3 LGALS3BP NDUFA1 NR4A2 OAS2 PSMA2 RNF24 S100G SIKE1 SLC30A6 TLR5 VCAM1 VSX2
Column: EMS117977-supplement-Supplementary_Data2.xlsx-24_selected_GeneSets_Fig_5a-Unnamed_29
Caption: run the final BubbleMap analysis, we used a total of 24 selected gene sets (**Supplementary Data 2**)

Genes (16): ARF1 BGLAP CAMK2G CLCN1 CXCL10 FTH1 GBP4 HLA-DQB2 IL1A INSIG1 IRF4 JAM2 PCDHGC5 PSMA3 RNF135 TIRAP
Column: EMS117977-supplement-Supplementary_Data2.xlsx-24_selected_GeneSets_Fig_5a-Unnamed_30
Caption: run the final BubbleMap analysis, we used a total of 24 selected gene sets (**Supplementary Data 2**)

Genes (17): ABCA1 ARL14 ASNS ATP13A3 CARMIL1 CXCL9 GBP1 IKBKE IRF5 IRF8 MAPK14 MED12 NFKBIB PSMA4 PSMB5 RELB TNXB
Column: EMS117977-supplement-Supplementary_Data2.xlsx-24_selected_GeneSets_Fig_5a-Unnamed_31
Caption: run the final BubbleMap analysis, we used a total of 24 selected gene sets (**Supplementary Data 2**)

Genes (17): ABCA9 ACE CASK CCL18 CTNND1 CXCR4 FSTL1 HERPUD1 HOXA11 IRF6 LRCH1 MAPK12 PSMA5 PSMB9 TLR2 TRAF1 UQCRQ
Column: EMS117977-supplement-Supplementary_Data2.xlsx-24_selected_GeneSets_Fig_5a-Unnamed_32
Caption: run the final BubbleMap analysis, we used a total of 24 selected gene sets (**Supplementary Data 2**)

Genes (17): ABCC2 ATP6V1H BTG2 CASP4 CD4 DCLRE1C DZIP1L GBP1 HIVEP3 IRF3 IRF7 PML PSMA6 PSMC4 RELA RIPPLY3 ZNF232
Column: EMS117977-supplement-Supplementary_Data2.xlsx-24_selected_GeneSets_Fig_5a-Unnamed_33
Caption: run the final BubbleMap analysis, we used a total of 24 selected gene sets (**Supplementary Data 2**)

Genes (17): ACKR1 ATP5F1D BMP8A CAMK2A CFAP210 DCHS2 DENND4A DUSP1 FHDC1 GAB2 IFIH1 JAK1 KY OAS1 PSMA7 RAET1G TRAF6
Column: EMS117977-supplement-Supplementary_Data2.xlsx-24_selected_GeneSets_Fig_5a-Unnamed_34
Caption: run the final BubbleMap analysis, we used a total of 24 selected gene sets (**Supplementary Data 2**)

Genes (16): ACOT7 CCNYL1 CMPK2 DNAJA1 HFE HS3ST1 JAK2 LHPP MAP3K8 MID1 PSMB1 RIMS2 SOX4 TRAF3 UBE2L6 ZFP62
Column: EMS117977-supplement-Supplementary_Data2.xlsx-24_selected_GeneSets_Fig_5a-Unnamed_35
Caption: run the final BubbleMap analysis, we used a total of 24 selected gene sets (**Supplementary Data 2**)

Genes (16): ACP2 AIF1 ATP6V0D2 CASP1 CD3D CD4 CHIC2 DTX3L ETS2 GBP7 IFI27 PSMB2 PSMD11 SLC11A2 TOLLIP ZBTB7A
Column: EMS117977-supplement-Supplementary_Data2.xlsx-24_selected_GeneSets_Fig_5a-Unnamed_36
Caption: run the final BubbleMap analysis, we used a total of 24 selected gene sets (**Supplementary Data 2**)

Genes (16): ACVRL1 ADAR CCL26 CD69 CIITA CLEC4E COX7A2L CXCL11 EDEM1 EGR1 F3 HLA-C PSMB3 TAL1 TLN1 ULBP2
Column: EMS117977-supplement-Supplementary_Data2.xlsx-24_selected_GeneSets_Fig_5a-Unnamed_37
Caption: run the final BubbleMap analysis, we used a total of 24 selected gene sets (**Supplementary Data 2**)

Genes (15): ADAM22 ATP5MC3 CD86 CDH15 EGR2 HLA-E ICAM1 LIFR LY6E PFN1 PSMB4 SDC4 TAB2 TAF11 TAPBP
Column: EMS117977-supplement-Supplementary_Data2.xlsx-24_selected_GeneSets_Fig_5a-Unnamed_38
Caption: run the final BubbleMap analysis, we used a total of 24 selected gene sets (**Supplementary Data 2**)

Genes (16): ADAM23 ATP6V1C2 BAX CD1C CDHR5 DAPK3 EGR1 ENC1 FAM111A IL23A IL36A MT2A PSMB5 RIPK2 STAT2 TLR7
Column: EMS117977-supplement-Supplementary_Data2.xlsx-24_selected_GeneSets_Fig_5a-Unnamed_39
Caption: run the final BubbleMap analysis, we used a total of 24 selected gene sets (**Supplementary Data 2**)

Genes (16): ADAM8 ADGRB2 ATP5MC2 CALHM6 CAMK2D CD3G CEBPB CXCL9 GFPT2 IL32 IL6 NCAM1 PSMB6 RDH13 SEC23A TLR8
Column: EMS117977-supplement-Supplementary_Data2.xlsx-24_selected_GeneSets_Fig_5a-Unnamed_40
Caption: run the final BubbleMap analysis, we used a total of 24 selected gene sets (**Supplementary Data 2**)

Genes (16): ADAMTS13 ATP5MC1 CEP57 CXCL10 IFNG IFNGR2 IL10RA IL1RAPL1 IL7 OAS1 PSMB7 SLC15A3 SMAP1 TENT5C TNF UFM1
Column: EMS117977-supplement-Supplementary_Data2.xlsx-24_selected_GeneSets_Fig_5a-Unnamed_41
Caption: run the final BubbleMap analysis, we used a total of 24 selected gene sets (**Supplementary Data 2**)

Genes (16): ADAMTS14 AP3D1 APOL3 ATP5PB CASP8 CEP85L FCGR1A FGB IL12RB1 KDM6B LAMC2 OAS2 PLA2G4A PSMB8 PXDC1 SLC44A1
Column: EMS117977-supplement-Supplementary_Data2.xlsx-24_selected_GeneSets_Fig_5a-Unnamed_42
Caption: run the final BubbleMap analysis, we used a total of 24 selected gene sets (**Supplementary Data 2**)

Genes (16): ADAP1 ATP5F1E CCN2 CITED2 FFAR4 KIF3C NFKB1 NSUN5 OAS3 ORAI1 PCDHB1 PSMB9 RHOB SP100 TICAM1 TRIM21
Column: EMS117977-supplement-Supplementary_Data2.xlsx-24_selected_GeneSets_Fig_5a-Unnamed_43
Caption: run the final BubbleMap analysis, we used a total of 24 selected gene sets (**Supplementary Data 2**)

Genes (16): ADCY6 CCL3 CHUK CITED2 CMKLR1 COX5A FGL2 LGALS9 LIF NUP93 PAX1 PML PSMB10 RAB7A TASL USP18
Column: EMS117977-supplement-Supplementary_Data2.xlsx-24_selected_GeneSets_Fig_5a-Unnamed_44
Caption: run the final BubbleMap analysis, we used a total of 24 selected gene sets (**Supplementary Data 2**)

Genes (16): ADGB AP2M1 CMPK2 CXCL10 FKBP5 INHBA MAML2 MICA PRKCD PSMC1 PTGS2 PTX3 RPS6KA5 TCIRG1 TNF XCL1
Column: EMS117977-supplement-Supplementary_Data2.xlsx-24_selected_GeneSets_Fig_5a-Unnamed_45
Caption: run the final BubbleMap analysis, we used a total of 24 selected gene sets (**Supplementary Data 2**)

Genes (16): ADGRA2 ANKRD11 B2M CCL7 CRYBG1 DNAJA3 EGR3 ELMO2 EPSTI1 FNBP4 FOSL1 IFNA5 IL1RN PSMC1 PSMC2 UQCRHL
Column: EMS117977-supplement-Supplementary_Data2.xlsx-24_selected_GeneSets_Fig_5a-Unnamed_46
Caption: run the final BubbleMap analysis, we used a total of 24 selected gene sets (**Supplementary Data 2**)

Genes (15): ACKR3 ADGRE1 ATP4B C1S CDHR5 FCER1G G3BP2 HS6ST2 IFNA4 IL7 NR4A1 PSMC3 PTAFR SLAMF8 SNCA
Column: EMS117977-supplement-Supplementary_Data2.xlsx-24_selected_GeneSets_Fig_5a-Unnamed_47
Caption: run the final BubbleMap analysis, we used a total of 24 selected gene sets (**Supplementary Data 2**)

Genes (16): ADGRG6 ATP6V1D CCL7 COL16A1 CX3CL1 DAXX GADD45B GCH1 IFNA2 IL1RAPL1 JAG1 KLF10 PSMC4 PTPN1 RIGI ULBP3
Column: EMS117977-supplement-Supplementary_Data2.xlsx-24_selected_GeneSets_Fig_5a-Unnamed_48
Caption: run the final BubbleMap analysis, we used a total of 24 selected gene sets (**Supplementary Data 2**)

Genes (16): ADGRL3 ATP4A CCL4 DCK EPRS1 FADD GBP2 HLA-DRB5 IL15 NT5E PSMC5 PTPN2 SAP30 SAT1 SHOX2 ZNF189
Column: EMS117977-supplement-Supplementary_Data2.xlsx-24_selected_GeneSets_Fig_5a-Unnamed_49
Caption: run the final BubbleMap analysis, we used a total of 24 selected gene sets (**Supplementary Data 2**)

Genes (16): ADM ATP5F1A CCL2 DCLRE1C GBP4 GCH1 IFI30 IFNA1 JAK2 LAMA1 MADCAM1 NLRC5 PRXL2C PSMC6 PTPN6 SUPT7L
Column: EMS117977-supplement-Supplementary_Data2.xlsx-24_selected_GeneSets_Fig_5a-Unnamed_50
Caption: run the final BubbleMap analysis, we used a total of 24 selected gene sets (**Supplementary Data 2**)

Genes (15): ADORA2B ARHGAP44 ATP5PF CCL2 CLDN12 CLIC3 DCP2 GBP5 IRAK4 JAK1 MRPL50 NMI PARP14 PSMD1 PSMD3
Column: EMS117977-supplement-Supplementary_Data2.xlsx-24_selected_GeneSets_Fig_5a-Unnamed_51
Caption: run the final BubbleMap analysis, we used a total of 24 selected gene sets (**Supplementary Data 2**)

Genes (15): AEBP2 ATP5ME BCL6B CXCL8 GBP7 HLA-DPA1 HLA-DRB3 HSD17B11 IDO1 LY6G6C PSMD2 RCAN1 RIGI SFR1 VMP1
Column: EMS117977-supplement-Supplementary_Data2.xlsx-24_selected_GeneSets_Fig_5a-Unnamed_52
Caption: run the final BubbleMap analysis, we used a total of 24 selected gene sets (**Supplementary Data 2**)

Genes (13): AFDN DDX60 DUSP2 GRK5 HFE MAPK9 POLR1F PSMB10 PSMD3 SDHA SP100 TNFAIP2 TRIM5
Column: EMS117977-supplement-Supplementary_Data2.xlsx-24_selected_GeneSets_Fig_5a-Unnamed_53
Caption: run the final BubbleMap analysis, we used a total of 24 selected gene sets (**Supplementary Data 2**)

Genes (14): AGAP1 ATP6V1A CXCL11 CYTL1 DEK EHD1 IL12B PSMB2 PSMD4 SLC7A2 STAT1 WNT7B XCL2 ZSCAN29
Column: EMS117977-supplement-Supplementary_Data2.xlsx-24_selected_GeneSets_Fig_5a-Unnamed_54
Caption: run the final BubbleMap analysis, we used a total of 24 selected gene sets (**Supplementary Data 2**)

Genes (15): AGPAT4 ATP6V1E1 COL18A1 CXCL6 DHX58 GCH1 IER2 ITGB7 MAPK10 PLAU PRKCD PSMD14 PSMD5 RSAD2 SUMO1
Column: EMS117977-supplement-Supplementary_Data2.xlsx-24_selected_GeneSets_Fig_5a-Unnamed_55
Caption: run the final BubbleMap analysis, we used a total of 24 selected gene sets (**Supplementary Data 2**)

Genes (14): AHRR APOL1 COXFA4L2 DNAJC13 FCER1G HLA-F MAPK11 PSMD7 REL SAMHD1 SOBP TRIM21 UBQLN1 VCAM1
Column: EMS117977-supplement-Supplementary_Data2.xlsx-24_selected_GeneSets_Fig_5a-Unnamed_56
Caption: run the final BubbleMap analysis, we used a total of 24 selected gene sets (**Supplementary Data 2**)

Genes (15): AIF1 ATP6V1B2 BCKDK CAMK2A CCL14 CFLAR DPP4 GIMAP4 HERC6 IRF1 MAP2K2 PSMD2 PSMD8 SAMHD1 TBC1D1
Column: EMS117977-supplement-Supplementary_Data2.xlsx-24_selected_GeneSets_Fig_5a-Unnamed_57
Caption: run the final BubbleMap analysis, we used a total of 24 selected gene sets (**Supplementary Data 2**)

Genes (14): AJUBA ATP6V1B1 CAMK2B CMPK2 GLIPR1 HLA-DQA1 MAP2K3 NCEH1 NCR3 PSMD9 RAB5B RBM14 RIPK2 TSHZ1
Column: EMS117977-supplement-Supplementary_Data2.xlsx-24_selected_GeneSets_Fig_5a-Unnamed_58
Caption: run the final BubbleMap analysis, we used a total of 24 selected gene sets (**Supplementary Data 2**)

Genes (13): ATP6V1C1 CAMK2D EGR1 FER HLA-DRA ICAM1 IL12A IL27RA MAK16 NFKBIE PSMD10 SAMD9L TRIM22
Column: EMS117977-supplement-Supplementary_Data2.xlsx-24_selected_GeneSets_Fig_5a-Unnamed_59
Caption: run the final BubbleMap analysis, we used a total of 24 selected gene sets (**Supplementary Data 2**)

Genes (13): ATP6V0C CRIPTO EHD4 GBP7 IFNG IL4I1 MAPK13 MICA NR4A3 PIAS1 PSMD11 RTP4 SERPINE1
Column: EMS117977-supplement-Supplementary_Data2.xlsx-24_selected_GeneSets_Fig_5a-Unnamed_60
Caption: run the final BubbleMap analysis, we used a total of 24 selected gene sets (**Supplementary Data 2**)

Genes (14): ALOX5 COX10 CSF1 EIF2AK2 IL12B MAP2K1 NFKB2 OASL PHLDA1 PSMB10 PSMD12 PTPN2 SLC11A1 TNFSF14
Column: EMS117977-supplement-Supplementary_Data2.xlsx-24_selected_GeneSets_Fig_5a-Unnamed_61
Caption: run the final BubbleMap analysis, we used a total of 24 selected gene sets (**Supplementary Data 2**)

Genes (13): AP1S2 BCAP31 COX8A CXCL8 ERGIC1 GBP5 IER5 MAP2K7 PARP14 PSMD13 RIPK2 RNF180 SOCS1
Column: EMS117977-supplement-Supplementary_Data2.xlsx-24_selected_GeneSets_Fig_5a-Unnamed_62
Caption: run the final BubbleMap analysis, we used a total of 24 selected gene sets (**Supplementary Data 2**)

Genes (14): ALS2CL COX7C CTAGE4 FAM111A GFUS HLA-DPB1 HLA-DQB1 IFI30 MAP2K6 PSME1 RAD18 SOCS3 TNFAIP2 TNFSF9
Column: EMS117977-supplement-Supplementary_Data2.xlsx-24_selected_GeneSets_Fig_5a-Unnamed_63
Caption: run the final BubbleMap analysis, we used a total of 24 selected gene sets (**Supplementary Data 2**)

Genes (12): CD44 FBXL12 GEM IFITM2 IFNA17 MARCHF8 NIBAN3 PCDHGA4 PSME2 SLC20A1 SLC26A6 SPAG9
Column: EMS117977-supplement-Supplementary_Data2.xlsx-24_selected_GeneSets_Fig_5a-Unnamed_64
Caption: run the final BubbleMap analysis, we used a total of 24 selected gene sets (**Supplementary Data 2**)

Genes (13): ACTR1A ADAMTS13 ANK1 DDX60 FSCN2 GADD45A IFNA21 IL18R1 INKA1 PLSCR1 RPS27A SDHD XKR8
Column: EMS117977-supplement-Supplementary_Data2.xlsx-24_selected_GeneSets_Fig_5a-Unnamed_65
Caption: run the final BubbleMap analysis, we used a total of 24 selected gene sets (**Supplementary Data 2**)

Genes (12): ANK2 CXCL10 FCGR1A FGF1 IFIH1 IFNA6 MICB PCDHGC4 PTAFR SDHB SOCS1 TMF1
Column: EMS117977-supplement-Supplementary_Data2.xlsx-24_selected_GeneSets_Fig_5a-Unnamed_66
Caption: run the final BubbleMap analysis, we used a total of 24 selected gene sets (**Supplementary Data 2**)

Genes (12): ANKRD33B CAMK2B CASP1 CH25H FCHSD2 IFNA7 NR2F2 PLK2 REG3A SDHC SEC24D SSPN
Column: EMS117977-supplement-Supplementary_Data2.xlsx-24_selected_GeneSets_Fig_5a-Unnamed_67
Caption: run the final BubbleMap analysis, we used a total of 24 selected gene sets (**Supplementary Data 2**)

Genes (12): ANKRD55 ATP6V1G3 BHLHE40 COL11A2 CXCL2 CYBB FFAR4 ICAM1 IFNA8 IL12B PCDHB15 UBL4A
Column: EMS117977-supplement-Supplementary_Data2.xlsx-24_selected_GeneSets_Fig_5a-Unnamed_68
Caption: run the final BubbleMap analysis, we used a total of 24 selected gene sets (**Supplementary Data 2**)

Paper: PMC7610367 (part 3 of 42)
